Paper: PMC8358777
Source: Rummagene, which extracts columns of genes from supplementary tables. Genes are given as human symbols even where the study used another organism, and not in the table's order.

Column: Table_3.docx-0-Node2
Caption: are 358 links between 58 active ingredients and 70 target genes, as shown in **Table S3**  Click here for additional data file
Genes (70): ACHE ADRB2 AKT1 APP AR BCL2 BCL2L1 BIRC5 CASP3 CASP7 CASP9 CCNA2 CCND1 CDKN1A CHRNA7 CYP1A1 CYP3A4 DPP4 DRD2 EDN1 EGFR ERBB2 ERG ESR2 F10 F7 FASN FOS GSK3B GSTP1 HMOX1 HTR1A ICAM1 IFNG IL10 IL2 IL4 IL6 INSR ITGB3 JUN KCNH2 MAPK1 MAPK14 MCL1 MDM2 MET MMP2 MMP9 MYC NFKBIA NOS3 NR3C1 PCNA PGR PIK3CA PRSS1 PTGS1 PTGS2 RB1 RELA SCN5A SLC6A3 STAT3 TNF TOP1 TOP2A TP53 VEGFA XDH
